Paper: PMC12275056
Source: Rummagene, which extracts columns of genes from supplementary tables. Genes are given as human symbols even where the study used another organism, and not in the table's order.

Column: mmc8.xlsx-Tabelle1-candidate_closest_genes
Genes (11): BCL11A, BPTF, CYP19A1, HEY2, HNF1B, KLF5, MECOM, MYC, PPARG, SH2B3, TBX3

Column: mmc10.xlsx-Tabelle1-Candidate_target_genes
Genes (20): C17orf58, CSRP2, E2F7, GJA1, HELZ, HRH1, LRRC31, MECOM, NAV3, PAWR, PITPNC1, PPARG, PRKAR1A, RAF1, SYN2, TAMM41, TMEM40, TSEN2, VGLL4, WIPI1
